Paper: PMC9963637
Source: Rummagene, which extracts columns of genes from supplementary tables. Genes are given as human symbols even where the study used another organism, and not in the table's order.

Column: ijms-24-04203.nxml--Gene
Caption: Mitochondrial transport, including the SLC25A15, SLC25A37, and SLC25A40 genes, were decreased (p < 0.001, **Table 1**)  RNA-seq analysis of the effect of GPR41KD on the differential expression of genes related to amino acid transport, glucose transport, PIK3-AKT-mTOR and cell cycle in BRECsAmino Acid TransportSLC1A1SLC1A5SLC7A1SLC7A7SLC7A11SLC38A1Glucose TransportSLC2A5SLC2A11SLC2A13SLC5A3SLC5A9PIK3-AKT-mTORPIK3CAPIK3CBPIK3CGPIK3C2APIK3C2BmTOR4EBP2RPS6KA2KRASERK4Cell CycleCCND2CDK6CDC25AMYCLBCL2CDK18GSK3B
Genes (25): BCL2, CCND2, CDC25A, CDK18, CDK6, GSK3B, KRAS, MYCL, PIK3C2A, PIK3C2B, PIK3CA, PIK3CB, PIK3CG, RPS6KA2, SLC1A1, SLC1A5, SLC2A11, SLC2A13, SLC2A5, SLC38A1, SLC5A3, SLC5A9, SLC7A1, SLC7A11, SLC7A7
